Paper: PMC8942214
Source: Rummagene, which extracts columns of genes from supplementary tables. Genes are given as human symbols even where the study used another organism, and not in the table's order.

Column: pone.0265532.s003.docx-0-Genes
Caption: using the ΔCt method for quantification. Oligonucleotides used for real-time PCR were described in **S1 Table**  List of primer sequences used for RT-PCR analysis in this study.(DOCX)  Click here for additional data file
Genes (6): ALPL CTNNB1 GAPDH IGF1 SOX2 VEGFA
